Gene lists read by software from the paper's tables and supplementary files (Rummagene). Names were converted to human gene symbols, whatever the organism studied; row order is not kept.

Genes (11): CD40 CD70 CCR7 CD274 MRC1 TIMD4 CD86 FCGR1A PTPRC CD80 XCR1
Column: 41598_2025_Article_27588.nxml-Table_1-Target

Genes (11): CD86 CD4 CD69 PTPRC CD44 SELL CXCR3 FCGR1A CD40LG KLRG1 CD8A
Column: 41598_2025_Article_27588.nxml-Table_3-Target

Paper: PMC12701079
